Gene lists read by software from the paper's tables and supplementary files (Rummagene). Names were converted to human gene symbols, whatever the organism studied; row order is not kept.

Genes (7): ATP13A2 CP FA2H FTL PANK2 PLA2G6 WDR45
Column: v1.xml-Table_8_1-Associated_gene

Paper: PMC4429307
